Paper: PMC11854277
Source: Rummagene, which extracts columns of genes from supplementary tables. Genes are given as human symbols even where the study used another organism, and not in the table's order.

Column: cimb-47-00077.nxml-Table_1-Cytokine_Chemokine
Genes (7): IL4, IL17F, MMP12, FLT3LG, CCL19, CCL13, CSF1
